Gene lists read by software from the paper's tables and supplementary files (Rummagene). Names were converted to human gene symbols, whatever the organism studied; row order is not kept.

Genes (57): RPS2 DSC2 IGFBP5 CRYAB APP POLR2H PABPC1 CDKN2B MYC CCND1 RPL18 EEF2 SLC25A6 TPD52 RPS6 JUP LSR KRT19 RPS19 DBI KRT5 CTNNB1 RPLP0 RPS3 SFN KRT18 HSPB1 TPD52L1 DDIT4 ATP5PO KRT8 NFIB RPS12 IGFBP3 POLR2F KRT17 MYLK CALML5 CLU KRT15 KLK11 RPL6 SERPINB5 CLDN3 GAPDH MAL2 RPL39 NDRG2 RPS10 PKP1 FBL ATP5F1C RPS5 NDRG1 SOX9 CLDN4 CDKN2A
Column: pone.0334981.s002.xlsx-S6_Table-gene

Genes (19): NID1 MCAM ITGB5 PLAT ITGA5 INHBA ITGAV NOTCH3 FAM3C LAMB2 LRP1 ITGB1 SPON1 IL6ST SDC2 NOTCH2 PDGFRB PLA2G2A APOE
Column: pone.0334981.s002.xlsx-S8_Table-S1_gene

Genes (14): PTPRF RPSA MIA ERBB3 MFGE8 LGALS3 BAMBI ANXA2 LAMP1 MDK LSR AZGP1 APP SCGB3A1
Column: pone.0334981.s002.xlsx-S8_Table-S2_gene

Genes (379): FYN PTK2 MMRN2 PLAT CD7 ICAM2 ALCAM IFNG SPON2 ERBB3 RAMP3 OSMR FGR GAS6 THBS1 SPN THBS2 S100A4 FCGR2B SLK HLA-C TLR2 LDLR S100A8 ANXA2 JAG2 KLRC1 CALCRL STAB1 SDC2 SERPINF1 CD74 CDH5 FSTL1 FCGR2A CTSS SAA1 PDGFRB IL2RB PTPRE HLA-DPA1 CLEC11A TNFRSF13B CLDN1 ADGRE5 CD8A CCL5 RAMP2 PLXDC2 MUC1 FLOT1 CD96 TNC LILRB2 ACVRL1 ITGAM PLAUR ITGA2 PTPN6 PSMB8 CD79A CD68 HBEGF TGFB1 CSK VEGFA ANXA1 HCK CCL13 TM4SF1 HLA-DRB5 CXCL9 SIGLEC1 S100A9 LILRB3 FPR3 RPSA NECTIN4 FLT1 LIFR ITGB4 CXCL1 ITGA5 INSR CIRBP DDR1 COL10A1 SEMA7A ICAM3 WNT2 TIGIT ITGA1 CXCL14 CD36 HLA-DPB1 FBLN1 COL6A3 PSMB9 FAM3C KDR SYK HLA-F IL2RG FZD4 JAK3 ITPR1 NFE2L2 LAMA5 CSF2RB DSC2 MRC2 CXCL2 CXCL10 BMP1 CLEC2D CD53 LGALS9 NID1 PI16 ITGAV EPHA4 CD19 TNFRSF17 LILRB1 CLDN3 LILRA4 IL16 COLEC12 PILRA CD4 FGFR1 LY96 LAMP1 SIGIRR ROBO1 APOE RARRES1 EDN1 CXCR3 HLA-DQB1 BMPR2 COMP THY1 NRP2 SELL EDNRB SPON1 TNFSF13B LGMN ADM LGALS1 PTGER4 CD63 PTPRC PLXNA2 HLA-E LAIR1 CD200 CXCL3 CD52 IL6R TNFRSF9 CASP8 IL1B CD38 NECTIN2 SPARC VCL PGF EREG CD46 HSP90AA1 AXL JAG1 ANGPTL2 IGF1 TNFRSF1A LAMB2 JAK1 LAMA4 ITGAX CTSV LYN CD44 CCR6 CDK1 NOTCH2 TNF CCL20 MIA PLXNC1 CCL7 CD109 CCL18 CD99 IL7R ARPC5 MMP9 SIRPA SOS1 SPP1 PDGFB LSR EDIL3 TGFB3 GREM1 BCL2 TGFBR3 HLA-DRB1 OSM HLA-DQB2 TNFSF10 AREG ICAM1 CXCL13 MYL9 BCR HLA-DRA PLCG2 PIK3R1 FGF7 COL16A1 CD3G FPR1 ITGA4 IL6ST TIE1 VCAN MMP2 NRP1 DSG3 LRP1 MFAP2 TREM2 CD37 IGF2R S100A1 PLAU GAL KLRD1 IL1RN TNFRSF1B SECTM1 BTN3A2 BST2 ACKR1 SCGB3A1 PTK2B TNFRSF13C LAMC1 SCT LUM SEMA3F TFRC CXCL12 CD40 TNFRSF14 TNFRSF21 BAMBI MCAM MMP14 PDGFRA CD55 PECAM1 VEGFB S1PR1 NOTCH3 MFGE8 CCL3 HLA-DQA2 NEGR1 CD59 STAT3 APLP2 F2R IFNGR2 TAP1 EFNB2 AZGP1 CD6 CD3D CALR CD81 ACTR2 CSF3R HSPA8 ITGB1 SEMA5A SDC3 ITGB5 HMGB1 CD93 PTPRK NOTCH1 SMPD3 PTPRF CD34 PIK3CG TUBA1A TLR4 MS4A1 ZAP70 INHBA LGALS3BP NOTCH4 GRN MET TREM1 ITGB2 VWF SLIT3 HLA-DOB CD320 HLA-B ANGPTL4 HLA-DOA SCN9A LAMB1 CD8B RGS2 CXCR4 PLA2G2A CXCL11 PTPRB CD69 DCN HLA-DQA1 CD2 LAT HAVCR2 HLA-DMA IL1R1 LAG3 HLA-DMB IFNGR1 CD22 APP HLA-A LTB TLN1 PLCG1 DSC3 TGFBR2 GZMA ECM1 CD48 ITGA6 CCL4 CCL8 SIGLEC10 CD247 CD248 GPR171 VCAM1 TGFBR1 RAMP1 ITGAL PTN CXCL8 TNFSF9 DIP2A PCSK1N ADAM15 GNAQ LPP EDNRA CD79B MIF JAML CCL2 MDK CCR1 MXRA5 CTSL LGALS3 LCK MARCO EZR ICOS
Column: pone.0334981.s002.xlsx-S9_Table-gene

Genes (7): GAPDH EEF2 POLR2F CTNNB1 KLK11 CLU DBI
Column: pone.0334981.s002.xlsx-S10_Table-S2

Paper: PMC12543113
